Paper: PMC7011614
Gene lists read by software from the paper's tables and supplementary files (Rummagene). Names were converted to human gene symbols, whatever the organism studied; row order is not kept.

Column: Data_Sheet_1.docx-1-Cytokines_pg_mL_median_IQR
Caption: the previous dose before tapering. A detailed description of cDAMRD reduction is given in **Table S1**  Click here for additional data file
Genes (6): IL17F IL22 IL6 IL10 IL9 IL4

Column: fmed-07-00025.nxml--Cytokines_pg_mL_median_IQR
Caption: disease relapse visits were significantly higher than those at baseline, before cDMARD dose tapering (**Table 2**)  Cytokine levels in rheumatoid arthritis patients with relapse (n = 6)IL-2IL-4IL-6IL-9IL-10IL-13IL-17AIL-17FIL-21IL-22IFN-γTNF-αTGF-β (ng/mL), mean ± SD
Genes (9): IL2 IL17F IL10 IL22 IL6 IL17A IL9 IL13 IL4
